Gene lists read by software from the paper's tables and supplementary files (Rummagene). Names were converted to human gene symbols, whatever the organism studied; row order is not kept.

Genes (48): COLGALT1, P4HA1, TIMP1, PLOD3, COL1A1, ADAMTS14, COL5A1, COL1A2, P4HA2, LOXL4, MRC2, BMP1, MMP14, MMP13, LOXL2, COL6A1, COL3A1, SERPINH1, MMP1, BGN, ACTB, DCN, LOXL3, LOXL1, FMOD, ADAMTS2, FKBP10, YWHAZ, P3H1, DDR1, DDR2, PCOLCE2, P4HB, ELN, ADAMTS3, CTSK, PLOD2, P3H2, P4HA3, LOX, PCOLCE, B2M, P3H3, COL4A1, PLOD1, GAPDH, FN1, SLC39A13
Column: 13069_2016_46_MOESM1_ESM.docx-0-Gene_symbol

Genes (44): LOXL1, COL1A1, TIMP1, MRC2, FKBP10, ADAMTS3, MMP13, PCOLCE, PLOD3, COLGALT1, P3H3, COL3A1, LOX, PLOD1, PCOLCE2, COL4A1, ADAMTS2, MMP1, FN1, BGN, P4HA3, PLOD2, COL1A2, FMOD, P4HB, P3H1, LOXL3, DDR2, DCN, LOXL2, P4HA1, ADAMTS14, SERPINH1, CTSK, P4HA2, DDR1, COL5A1, LOXL4, P3H2, SLC39A13, COL6A1, MMP14, ELN, BMP1
Column: 13069_2016_Article_46.nxml--Gene_symbol
Caption: expression of 44 genes; full results of this analysis can be found in Table **1**  Median expression levels and fold change of all genes analyzed in Dupuytren’s nodule and matching cord tissue. p value determined by Wilcoxon paired rank testADAMTS14ADAMTS2ADAMTS3BGNBMP1COL1A1COL1A2COL3A1COL4A1COL5A1COL6A1COLGALT1CTSKDCNDDR1DDR2ELNFKBP10FMODFN1LEPRE1LEPREL1LEPREL2LOXLOXL1LOXL2LOXL3LOXL4MMP1MMP13MMP14MRC2P4HA1P4HA2P4HA3P4HBPCOLCEPCOLCE2PLOD1PLOD2PLOD3SERPINH1SLC39A13TIMP1

Paper: PMC4928329
